Gene lists read by software from the paper's tables and supplementary files (Rummagene). Names were converted to human gene symbols, whatever the organism studied; row order is not kept.

Genes (7): CX3CR1, NME8, BMP2K, KANSL1, NOTCH2, LRP1, TENM3
Column: fgene-15-1413500.nxml-TABLE_1-Gene

Genes (17): CCN6, HOXB9, GDF5, NME8, CX3CR1, COL1A1, COL2A1, ASPN, WIF1, ESR1, HOXD9, COL11A2, VDR, PAPPA2, FRZB, TBX4, UQCC1
Column: fgene-15-1413500.nxml-TABLE_2-Gene_Loci

Genes (13): COL27A1, B3GALT6, HSPG2, NTRK1, NDP, COL2A1, TBX1, SYNGAP1, VPS33B, WDR73, GLRA1, KMT2A, FAR1
Column: fgene-15-1413500.nxml-TABLE_3-Gene

Paper: PMC11327038
